Paper: PMC12436160
Gene lists read by software from the paper's tables and supplementary files (Rummagene). Names were converted to human gene symbols, whatever the organism studied; row order is not kept.

Column: 44161_2025_692_MOESM2_ESM.xlsx-Table_S5-Unnamed_2
Genes (338): RRAS, KIF5B, RPS15, PREX2, FAS, LUZP1, SUSD5, HTRA3, MOB2, RTN4, ERBB4, STRN3, TTC28, CCDC71L, SMTN, HRCT1, IFT43, TAGLN, MEIS1, ABI3BP, PTP4A3, GNB4, LRRFIP1, TNS1, MAP2K2, CRIM1, INPP5A, FOXO3, DUSP1, PTPRD, COL8A1, RGS5, BDNF, GSN, AQP1, SNTB1, ST3GAL5, TBX20, HOXB6, PKP4, COBL, HSPA4, PPL, FN1, ERP29, MFGE8, NEXN, SHROOM3, NPR1, CAV2, CRTC3, GJC1, OAT, NDUFA2, SLK, MECOM, ADK, YAP1, CYB561, IER5, ADAM11, MFSD6, CD109, EVA1A, SLCO3A1, IGF1R, ANGPT1, FRYL, TET1, SYNE2, CCDC80, THSD4, LXN, KIAA1671, MAP3K20, UBE2D3, DAG1, ZBTB20, NIBAN1, HOXB7, IER5L, TNXB, PLCXD3, SLC6A6, RARRES2, SPECC1, ADAMTSL1, KMT5A, ATP2B1, AEBP2, RALGAPA1, SEL1L3, COBLL1, SEMA3C, PRKG1, XKR4, HLX, LMCD1, LPP, MYO1E, DGKH, KANK2, FLRT2, PMP22, PKD1, ENPP3, SLC48A1, SEM1, AKR1B10, FAM162A, EIF3E, RGS7, RPL37A, CPE, MAST4, ENPP6, NRBF2, CPNE8, RNASEH2B, SLC44A2, OMD, PCDH7, HTRA1, FAM193A, WIPF1, SDCBP, CDON, MGST1, SLC4A7, GPC6, SYN3, LTBP2, CDC42EP3, FGFR1, IRF2BP2, ENPEP, ARHGAP42, COL18A1, PF4, CLEC11A, EXT1, KCNMA1, CCDC68, TPM1, IGF1, NPY1R, GAB2, EDN1, ADAMTS9, SYNPO2, CELF2, CACNA1D, ITGA1, EFHD2, RASL11A, GNA11, KLF9, FZD2, EHD4, LIMD1, GEM, RARRES1, DENND2B, SLC7A2, RPL31, ITGA9, NAA38, ADAMTSL3, RHOC, CAV1, ZFHX3, SMG6, COX5A, LRP1, MAF, ACTR2, REEP3, TNS3, ANK2, DPT, PTGES3, PDGFRB, HOXB4, HOXB3, HDAC9, ASAP2, SORBS2, LTBP1, RGS3, NTF3, BCL2, TRPS1, SDC3, MFHAS1, GATA4, COL4A4, DLGAP1, IGFBP7, ITM2B, SEMA3A, ZFHX4, AFAP1, GDF10, PALLD, FAM13C, KCNS3, GUCY1A1, FBXL7, MYH11, MRPL23, GNG11, DLC1, B3GLCT, VEGFC, PDP2, CACNA2D1, HEYL, ASAH1, LTBP4, SKAP2, GALNT15, FERMT2, SAMD4A, ANO1, RSPO3, RNF130, TANC2, MYL9, ANTXR2, TMTC2, ITPR1, CHST12, HOXA7, NBEAL1, CHD3, KANK1, ACAN, UBE2E3, VASN, MBNL2, PAWR, DOCK10, ADCY5, TMOD2, RAMP1, NPAS2, ELMO1, CUX1, PBX1, PDE1A, CCN1, KIAA0040, NXN, CYP1B1, DPEP1, COX14, GJA1, TMCC3, LSP1, RAPGEF5, SPON1, OXCT1, TGFBR3, SLC8A1, CTSH, CHSY1, PRKG2, RAPH1, LPL, AKAP13, MAP1B, PAM, TLE5, RPS7, CREB5, BANP, KDM6B, CRISPLD1, ABCC1, NTN4, DAPK2, MCL1, MFAP5, ACTN4, PNKD, HOXA9, PCOLCE2, SLC22A2, LMNTD1, ATP1B2, TENM3, DAPK1, CNTN6, GUCY1B1, HOXA3, PIP5K1B, FIGN, ACE, BCAR3, FOXP2, COL14A1, SORBS1, ANKRD44, BAG3, CLIC4, SMOC2, DDX5, MYCBP2, SETBP1, GREM2, RBPMS2, AMOTL2, ACKR3, UQCR10, RGS7BP, IRF2BPL, TMEM176A, PDGFC, SMARCA2, ENPP2, NEDD8, LOXL1, FOXP1, CRISPLD2, CDKN1A, NFKBIA, MGLL, FBXO32, NCALD, CTPS1, NAB1, LRIG3, IRGM, ARAP2, SLC22A3, CCN3, COX8A, BMPR1B

Column: 44161_2025_692_MOESM2_ESM.xlsx-Table_S6-Unnamed_1
Genes (109): KAZALD1, MALT1, ART3, VIM, TRNP1, ABRACL, TSPAN7, CMKLR1, SERINC3, FZD7, F2R, ZYX, ROR1, MAP1B, FGF2, TMEM204, ATP1B2, ACE, ITM2C, GPC6, SMAD9, MECOM, FXYD1, GOLIM4, PDE1A, SDCBP, ANTXR2, MOB2, NQO1, PERP, KLHDC8B, TSPO, GAPDH, SERPINI1, PKD1, ECM1, EMB, CREB5, DBT, CDH6, RAPGEF5, POPDC2, MICAL2, ADAMTSL1, SCN1B, PDLIM3, CPNE8, CACNA1D, SORBS2, CHPT1, ESAM, FABP3, COX4I2, CHSY1, MAP3K20, LPL, SPARCL1, HSPG2, MFGE8, DDIT4L, SEMA3C, FAM81A, TRPS1, CRIP2, SMPDL3A, ACAN, PDZRN4, LGR6, GPI, PRRX2, AGA, SOST, FBXO32, FAM162A, ACTR2, MSX1, TNFAIP8, THSD4, GNE, IGFBP2, COL8A1, ARPC5, UNC5B, LXN, GNB4, PLN, RNASEH2B, SORL1, SGCA, FGF1, RCAN2, LY75, SGCG, CES1, CCDC71L, RHOC, DGKH, ANKRD12, SERPING1, MICAL1, TBC1D9, SDC3, BDNF, EFHD2, CD44, AMIGO2, RARRES2, ASAP2, SH3BGRL

Column: 44161_2025_692_MOESM2_ESM.xlsx-Table_S7-Unnamed_2
Genes (17): SMTN, CACNA1D, CLIC4, CRISPLD1, SLC6A6, RAPGEF5, ASAP2, COL18A1, COL8A1, MFGE8, CCDC71L, TRPS1, SDCBP, TBX20, SPON1, IGFBP7, NIBAN1
